Paper: PMC12594101 (part 3 of 3)
Source: Rummagene, which extracts columns of genes from supplementary tables. Genes are given as human symbols even where the study used another organism, and not in the table's order.

Column: NIHMS2120106-supplement-12.xlsx-Table_S8-Table_S8_List_of_differentially_expressed_genes_in_2_day_rapamycin_treated_primary_B_cells
Genes (1942): A4GALT, AACS, AARS1, ABCA2, ABCA3, ABCA5, ABCA7, ABCB1, ABCB6, ABCC10, ABCC5, ABHD4, ABITRAM, ABL2, ABLIM1, ABTB1, ABTB2, ACAA2, ACAT1, ACAT2, ACBD4, ACOT7, ACP1, ACTA2, ACVR2A, ACVR2B, ACY3, ADA, ADAM22, ADAM28, ADAMTS13, ADAMTS7, ADAT2, ADCY9, ADGRB1, ADGRB2, ADGRL1, ADIPOR2, ADISSP, ADM2, ADPRS, AEBP1, AFG1L, AGAP6, AGBL2, AGO4, AHCY, AHNAK, AHRR, AHSA1, AIFM1, AIFM2, AIG1, AK1, AK2, AK4, AK6, AK9, AKAP12, AKAP13, AKAP8L, AKAP9, AKR1B1, AKT1S1, ALDH1L2, ALDOA, ALDOC, ALG14, ALG5, ALG8, ALKBH5, ALOX12, ALYREF, AMD1, AMIGO2, AMPD3, AMT, AMY2B, AMZ2, ANAPC1, ANAPC15, ANG, ANKMY1, ANKMY2, ANKRD10, ANKRD23, ANKRD33B, ANKRD34A, ANKRD36, ANKRD36B, ANKRD37, ANLN, ANO9, ANXA2, AP1S1, AP1S3, AP3S1, AP4S1, APBB3, APC2, APOBR, ARF1, ARGLU1, ARHGAP11A, ARHGAP18, ARHGAP19, ARHGAP24, ARHGAP31, ARHGAP33, ARHGDIA, ARID1B, ARL6IP6, ARMC1, ARMCX4, ARMH1, ARRDC3, ARRDC4, ARSA, ASB16, ASF1A, ASF1B, ASH1L, ASNS, ASXL1, ATAD2B, ATF4, ATF7IP, ATG14, ATG16L2, ATG3, ATM, ATN1, ATP23, ATP2A1, ATP5F1B, ATP5F1C, ATP5MC1, ATP5MC3, ATP5MF, ATP5PF, ATXN1, AUNIP, AURKA, AURKAIP1, AURKB, AVEN, B4GALT2, BACE1, BACH2, BAG2, BAHCC1, BAIAP2L1, BBS1, BCAS3, BCAS4, BCKDK, BCLAF3, BICRA, BIRC3, BIRC5, BLK, BLTP1, BLVRB, BMF, BMP2K, BNIP3, BNIP3L, BOLA3, BRCC3, BRD3, BRI3, BRI3BP, BRIX1, BRPF3, BRWD1, BTAF1, BTN2A2, BUB1, BUB1B, BUD31, BZW1, C12orf60, C12orf75, C14orf132, C15orf62, C16orf54, C16orf95, C17orf58, C1QTNF6, C22orf23, C2CD2, C3orf52, C3orf62, C5orf63, CACNA1E, CACYBP, CALCOCO1, CALU, CAMTA2, CANX, CAPN3, CAPRIN2, CAPS, CARF, CARHSP1, CARS1, CASP3, CASTOR1, CASZ1, CATSPER2, CAVIN3, CBLN3, CBR1, CBS, CBX8, CCDC14, CCDC146, CCDC154, CCDC159, CCDC167, CCDC191, CCDC25, CCDC28A, CCDC34, CCDC39, CCDC66, CCDC86, CCDC88B, CCDC88C, CCL17, CCL22, CCNA2, CCNB1, CCNB2, CCNF, CCNH, CCNT2, CCR7, CCRL2, CCT2, CCT4, CCT5, CCT7, CCT8, CD200, CD248, CD274, CD300A, CD320, CD37, CD58, CD80, CD83, CD84, CD86, CDC123, CDC20, CDC25A, CDC27, CDC42BPB, CDC45, CDC6, CDCA2, CDCA5, CDCA7L, CDCA8, CDH24, CDHR3, CDK1, CDK2AP1, CDK4, CDK5R1, CDK5RAP3, CDK7, CDKN3, CELF6, CELSR2, CEMP1, CENPE, CENPI, CENPK, CENPL, CENPM, CENPN, CENPP, CENPT, CENPU, CENPW, CEP55, CEP85L, CERS4, CERS6, CES4A, CETN3, CFAP20DC, CFAP36, CFAP44, CFAP57, CFAP70, CFLAR, CFP, CHAC1, CHAC2, CHAF1A, CHAF1B, CHCHD1, CHCHD2, CHCHD4, CHD3, CHEK1, CHKB, CHL1, CHLSN, CHPF2, CHRNA5, CIART, CIITA, CILK1, CIMAP1B, CINP, CISD1, CISD2, CISD3, CITED2, CKAP2L, CKLF, CKS1B, CKS2, CLCF1, CLCN7, CLDN15, CLEC2D, CLHC1, CLIC2, CLIP2, CLK1, CLK4, CLPB, CLPP, CLTCL1, CMC1, CMSS1, CNNM2, CNTD1, COA4, COA6, COL19A1, COL6A1, COL6A2, COL7A1, COLQ, COPS2, COPS3, COPZ2, COQ2, COQ3, COQ8A, CORO1C, CORO2A, COTL1, COX16, COX6A1, COX7A2, COX7B, COX8A, CPD, CPEB2, CPNE7, CPPED1, CPT1B, CRAMP1, CREB3L4, CREBBP, CREBRF, CREBZF, CRELD1, CRELD2, CRIP3, CRLS1, CROCC, CRTC1, CRTC2, CRY2, CRYGS, CSAD, CSE1L, CSF2RB, CSRP1, CTC1, CTNNAL1, CTSF, CTSO, CUX1, CXXC1, CXorf65, CYB561, CYB561D1, CYB5B, CYBRD1, CYCS, CYLD, CYP51A1, DAAM1, DACT3, DBF4, DBI, DCAF8, DCLRE1B, DCTPP1, DCUN1D5, DDHD1, DDIAS, DDIT4, DDN, DDX17, DDX18, DDX21, DDX39A, DEK, DENND11, DENND4C, DEPDC1, DEPDC1B, DGKQ, DHCR24, DHCR7, DIAPH3, DIPK2A, DIXDC1, DLAT, DLG5, DLGAP3, DLGAP4, DLGAP5, DLK2, DMC1, DMPK, DMTF1, DMXL2, DNAH1, DNAH17, DNAH8, DNAJB11, DNAJC9, DNASE1, DNASE2, DNHD1, DNMT3A, DNTTIP1, DOCK6, DOCK9, DOK2, DOP1B, DPCD, DPH1, DPM1, DPM3, DPP3, DPY30, DSCC1, DTD1, DTNB, DTWD2, DTX4, DTYMK, DUT, DYNLT2B, DYRK3, E2F2, EAF2, EARS2, EBI3, EBNA1BP2, EBP, ECHDC2, ECI2, ECM1, ECT2, EDA2R, EDARADD, EEF1A1, EEF1E1, EEPD1, EFCAB5, EFHC1, EFNA3, EGLN1, EGR3, EIF2B3, EIF2S1, EIF2S2, EIF4A2, EIF4A3, EIF4E, EIF4EBP1, EIF4H, ELMOD3, ELOC, ELOVL6, ELP4, EMP1, EMX1, ENDOD1, ENGASE, ENO1, ENO2, ENOPH1, ENPP1, ENTREP3, ENY2, EPDR1, EPHA4, EPHB6, EPM2AIP1, EPOP, EPOR, EPRS1, EPS8L2, ERCC6, ERCC6L, ERI1, ERMN, ERO1A, ERO1B, ERV3-1, ESCO2, ESR2, ESYT1, ETV6, EVI5L, EXD3, EXO1, EXOSC3, EXOSC8, EXOSC9, EZH1, FAAP24, FABP3, FADS1, FADS2, FADS3, FAM107B, FAM111B, FAM131A, FAM13A, FAM162A, FAM177B, FAM193B, FAM228B, FAM234A, FAM234B, FAN1, FARSB, FAS, FASN, FBF1, FBN1, FBRSL1, FBXL20, FBXL8, FBXO32, FBXO44, FBXO5, FCER2, FCF1, FCGBP, FCGRT, FCHSD1, FCRL1, FDPS, FEN1, FGD4, FGF11, FGR, FHIP1B, FHIP2B, FHL1, FKBP4, FKBP9, FKRP, FLVCR2, FMNL3, FNBP1, FOXK1, FOXP1, FOXP4, FOXRED2, FRAT1, FRAT2, FRMD4A, FRRS1, FRS3, FTH1, FUCA2, GADD45B, GALE, GALK1, GALK2, GALNT6, GALT, GAPDH, GAPDHS, GARRE1, GATM, GBA2, GBE1, GCGR, GCLM, GCSAM, GDAP1, GDPD3, GEMIN2, GEMIN6, GEN1, GGA3, GGH, GGT7, GHITM, GHRL, GIGYF1, GINS1, GINS2, GINS3, GINS4, GJD3, GLI4, GLO1, GLRX, GLRX2, GMNN, GMPPB, GMPS, GNA15, GNAI3, GNAL, GNB4, GNG8, GNGT2, GNL3, GNPNAT1, GNPTG, GNRH1, GOLGA8A, GOLGA8B, GOLGB1, GOT1, GPCPD1, GPER1, GPI, GPLD1, GPM6B, GPN3, GPR146, GPR19, GPR75, GPRASP1, GPRC5C, GPRIN3, GPSM2, GPX1, GRIK4, GRIN3B, GRIPAP1, GRN, GRPEL1, GSAP, GSDMB, GSE1, GSR, GSS, GSTO1, GSTZ1, GTF2H3, GTF2IRD2B, GTPBP8, GTSE1, H1-10, H2AZ1, H3-5, HACL2, HADH, HAT1, HAUS1, HAUS2, HAUS8, HAX1, HBP1, HBS1L, HCST, HDAC10, HDAC6, HDHD5, HECTD2, HECTD4, HECW2, HELZ2, HERC1, HERC2, HEXD, HFE, HGSNAT, HILPDA, HINT2, HIVEP1, HK1, HK2, HMBS, HMGB2, HMGB3, HMGCR, HMGCS1, HMGN5, HMGXB4, HMMR, HNRNPAB, HNRNPC, HNRNPU, HPDL, HPF1, HPRT1, HS3ST3B1, HSD17B7, HSF4, HSP90AA1, HSPA13, HSPA5, HSPA9, HSPBAP1, HSPBP1, HSPD1, HSPE1, HYAL2, IARS1, IARS2, ICA1L, IDH2, IDH3A, IDI1, IDUA, IFFO1, IFI16, IFIH1, IFT25, IFT56, IFT70A, IGF1R, IGFBP4, IGFLR1, IGIP, IGSF3, IKBIP, IKBKE, IL10, IL11RA, IL13RA1, IL15, IL18BP, IL6R, IL6ST, IMPA2, IMPDH1, INCA1, ING2, ING4, INO80B, INO80D, INPP5E, INPP5F, INSIG1, INSIG2, INTS13, IPO11, IRF5, IRS2, ISOC2, ITGB3BP, ITGB4, ITPKB, ITPRIPL1, ITSN1, JAK3, JAM3, JDP2, JMJD7, JPH4, JPT1, JUN, KANSL1L, KCNAB3, KCNC3, KCNC4, KCND1, KCNK12, KCNMA1, KCNN3, KCTD12, KCTD13, KCTD5, KCTD9, KDM3A, KHK, KIAA0930, KIF11, KIF14, KIF15, KIF18A, KIF1C, KIF2C, KIF3C, KIF4A, KIF4B, KIF9, KIFC2, KIZ, KLC2, KLF7, KLHDC1, KLHL17, KLHL24, KLHL3, KMT2A, KMT2B, KMT2C, KMT2D, KNSTRN, KPNA2, KREMEN2, L2HGDH, L3HYPDH, L3MBTL1, LAPTM4B, LARGE2, LASP1NB, LCAT, LCOR, LDHA, LDLR, LENG8, LEO1, LGALS1, LGALS8, LGALS9, LIMA1, LIME1, LIN9, LMF1, LMNB1, LMNTD2, LMO2, LNPK, LOC728392, LOC728743, LONP1, LOXL3, LPAR2, LPAR5, LPP, LRP2BP, LRR1, LRRC20, LRRC40, LRRC42, LRRC58, LRRC59, LSM3, LSM4, LSS, LTB4R, LTB4R2, LTBP3, LUC7L, LUC7L3, LXN, LYAR, LYST, MACC1, MACF1, MAD2L1, MAGOH, MAGOHB, MAK16, MAML2, MAN1A1, MAN2A2, MAN2C1, MANBA, MANF, MAP1B, MAP2, MAP2K1, MAP2K3, MAP2K6, MAP3K8, MAP7D2, MAPK6, MAPK8IP3, MARCHF2, MARCKS, MARF1, MASP2, MAST3, MATK, MBOAT2, MBTD1, MCAT, MCM10, MCM4, MCM6, MCOLN2, MCUB, MDFIC, MDH1, MDM4, MDN1, MEA1, MED13L, MED30, MED31, MEGF8, MELK, MELTF, METAP2, MEX3D, MFSD8, MGST2, MGST3, MIB2, MICAL1, MICAL3, MICALL2, MICU3, MID1IP1, MIIP, MIMS1, MIS18A, MIX23, MLLT11, MLLT6, MMAB, MMACHC, MMP14, MMP17, MND1, MNMIP1, MORN1, MOSMO, MPHOSPH6, MPI, MPZ, MRC2, MRGBP, MRNIP, MROH6, MRPL1, MRPL11, MRPL12, MRPL13, MRPL15, MRPL16, MRPL17, MRPL18, MRPL22, MRPL23, MRPL27, MRPL37, MRPL39, MRPL47, MRPL51, MRPL58, MRPS12, MRPS15, MRPS17, MRPS18A, MRPS22, MRPS23, MRPS28, MRPS34, MRPS6, MRPS7, MRTO4, MS4A14, MS4A7, MSANTD2, MSMO1, MSRB1, MST1, MST1R, MT1X, MTCH2, MTCL2, MTDH, MTERF2, MTERF4, MTFP1, MTFR1, MTFR2, MTHFD1L, MTSS1, MVD, MVK, MXD1, MXD4, MXRA8, MYADM, MYBL2, MYC, MYDGF, MYH3, MYH7B, MYL5, MYO15B, MYO1C, MYO7A, MYO9A, MYOM1, MYORG, MYRF, MYSM1, MZF1, MZT1, N4BP2L1, N4BP2L2, NAA15, NAA38, NAA50, NAMPT, NANP, NANS, NAP1L5, NAPEPLD, NAPRT, NARF, NATD1, NAV2, NBEA, NBEAL2, NBPF1, NBPF10, NBPF12, NBPF15, NCAPG, NCAPG2, NCAPH, NCF2, NCKIPSD, NCOA1, NDC1, NDC80, NDST2, NDUFA6, NDUFA8, NDUFA9, NDUFAB1, NDUFB3, NDUFB4, NDUFB6, NDUFB8, NDUFC1, NDUFS1, NDUFV2, NECTIN1, NEDD4, NEIL3, NEK2, NEK8, NEURL4, NEUROG3, NFAT5, NFE2L3, NFKB2, NFKBIA, NFKBID, NFKBIE, NFKBIZ, NHLRC3, NHSL1, NINJ1, NIPAL2, NISCH, NKTR, NLRC5, NLRP1, NME1, NME3, NME7, NOCT, NOL4L, NOP16, NOP53, NOTCH2, NOXA1, NPHP3, NPIPB3, NPIPB5, NPM1, NPM3, NQO1, NR1D2, NR2C2AP, NR4A2, NR4A3, NR6A1, NRBP2, NREP, NRGN, NRIP2, NRP2, NSDHL, NT5DC2, NTMT1, NUCLEOLIN, NUDCD1, NUDCD2, NUDT1, NUDT15, NUDT18, NUF2, NUFIP1, NUP155, NUP35, NUP37, NUP54, NUP58, NXF1, OAS1, OAZ1, OAZ2, OGA, OGT, OIP5, OPRL1, ORC1, ORC6, OSBPL7, OSER1, OTUD3, OTUD5, OXNAD1, OXTR, P4HA1, P4HA2, P4HB, PA2G4, PABPC1L, PACS2, PAFAH1B3, PAICS, PAK1IP1, PALD1, PAM, PAQR6, PARD6A, PARP14, PARP15, PARP6, PARPBP, PASK, PATL2, PAXX, PBK, PBLD, PCDH9, PCED1A, PCK2, PCLAF, PCMTD1, PCMTD2, PCNA, PCNX1, PCNX2, PDCD10, PDCD4, PDCL3, PDE1B, PDE5A, PDE7A, PDIA3, PDIA4, PDIA5, PDIA6, PDK1, PDK2, PDLIM1, PDSS1, PDXP, PDZD11, PEAK1, PECR, PELO, PES1, PEX11A, PFKFB2, PFKFB4, PFKP, PGAM1, PGAM2, PGAM4, PGAP3, PGGHG, PGK1, PGM1, PGRMC1, PHB1, PHF21A, PHGDH, PHOSPHO2, PIGA, PIGZ, PIK3C2B, PIK3CD, PIK3R5, PIKFYVE, PIM1, PINK1, PIP5K1C, PKD1, PKIA, PKM, PKN2, PLA2G6, PLAGL1, PLCB2, PLCG1, PLCH1, PLCH2, PLD2, PLD4, PLEC, PLEKHA1, PLEKHA7, PLEKHA8, PLEKHM3, PLK1, PLK4, PLOD1, PLPP5, PLXNA1, PMFBP1, PMVK, PNISR, PNPLA2, PNPLA7, PNPO, POC1A, POFUT2, POFUT4, POLA1, POLE3, POLE4, POLI, POLM, POLR1G, POLR2D, POLR2F, POLR2H, POLR2J, POLR3G, POMGNT2, POMP, POP4, POP7, POPDC2, PORCN, POU6F1, PPARA, PPAT, PPFIA4, PPIB, PPIH, PPIL1, PPME1, PPP1CC, PPP1R13L, PPP1R14B, PPP1R15A, PPP1R26, PPP1R3B, PPP1R9B, PPP2R1B, PPP4R2, PPP5C, PRDM11, PRDM2, PRDM8, PRDX1, PRDX2, PRDX3, PRDX4, PRELID1, PRELID2, PRICKLE4, PRIM2, PRKACB, PRKAR2B, PRMT5, PROCA1, PROX2, PRPF40B, PRPSAP2, PRR11, PRR7, PRRT3, PSAT1, PSD3, PSMA3, PSMA4, PSMA5, PSMA6, PSMB1, PSMB2, PSMC2, PSMC3, PSMC6, PSMD12, PSMD14, PSMD3, PSMG1, PSPH, PTAFR, PTAR1, PTGER4, PTGES3, PTGES3L, PTGIR, PTGR3, PTGS1, PTMA, PTPRO, PTS, PTTG1, PTTG2, PUDP, PUM3, PWP1, PYCARD, PYCR1, PYM1, QNG1, QPRT, QRICH2, QSOX2, R3HDM2, RAB11FIP2, RAB13, RAB1A, RAB20, RAB33A, RAB3A, RAB40B, RAB5IF, RAB6A, RAB6D, RAB8A, RABEPK, RABL2A, RABL3, RAD54B, RALGPS1, RALGPS2, RAN, RANBP1, RAPGEF3, RASAL1, RASGRF1, RASSF4, RBBP8, RBL1, RBM28, RBM5, RBM6, RBX1, RCBTB1, RCC1, RCOR3, REC8, RECQL5, REL, RELCH, RELL1, RELT, RENBP, REXO2, RFC3, RFC4, RFC5, RGL4, RGS19, RGS2, RGS3, RHOBTB3, RHPN1, RIC3, RICTOR, RIMKLA, RLF, RLN2, RMI1, RNASE4, RNASEH2A, RNF122, RNF146, RNF181, RNF19B, RNF215, RNF24, RNF44, RNLS, RNPC3, ROMO1, RPA1, RPA2, RPA3, RPF2, RPL13, RPL26L1, RPL31, RPL34, RPL36A, RPL39L, RPP25, RPS14, RPS15A, RPS19BP1, RRAGB, RRAGD, RRM1, RRM2, RSKR, RSRP1, RTCA, RUBCN, RUFY3, RUMY1, RUMY2, RUMY4, RUVBL2, S100A10, S100A11, S100A4, S1PR4, SAAL1, SAE1, SAMD10, SAMD4A, SAMTOR, SAP25, SAP30, SARNP, SASS6, SATB1, SCAMP1, SCARB1, SCARF1, SCD, SCN3A, SCNN1D, SDC4, SDF2L1, SDHB, SDK2, SEC13, SEC24A, SEC24D, SEC31B, SEC61A2, SEC61G, SELENOK, SELENON, SELL, SEMA4G, SEPHS1, SERHL2, SERINC4, SERPINB1, SERPINB6, SESN2, SETD1B, SETD9, SFXN1, SFXN5, SGO1, SGO2, SGSM2, SH2B1, SH3BP2, SH3PXD2A, SH3RF1, SHCBP1, SHF, SHFL, SHMT2, SIN3B, SIT1, SKA1, SKA2, SKA3, SKIL, SLAMF1, SLBP, SLC12A6, SLC12A8, SLC14A1, SLC16A3, SLC16A5, SLC19A1, SLC1A5, SLC20A2, SLC22A23, SLC22A5, SLC23A2, SLC23A3, SLC24A1, SLC25A10, SLC25A17, SLC25A30, SLC25A34, SLC25A35, SLC25A4, SLC25A5, SLC26A1, SLC2A1, SLC2A11, SLC2A3, SLC31A1, SLC35B2, SLC35D2, SLC35D4, SLC37A1, SLC37A3, SLC38A5, SLC39A8, SLC45A4, SLC4A8, SLC67A1, SLC6A9, SLC75A1, SLC7A11, SLC7A5, SLC7A6, SLC9A3, SLC9A7, SLC9A8, SLC9A9, SLCO4A1, SLCO5A1, SLF1, SLIRP, SLX9, SMARCD3, SMC2, SMG1, SMO, SNED1, SNRNP25, SNRPB, SNRPB2, SNRPD1, SNRPE, SNRPF, SNRPG, SNTA1, SNTB1, SNX21, SNX29, SNX9, SOD1, SOX12, SPA17, SPAG5, SPARC, SPATC1, SPC24, SPC25, SPDL1, SPIN3, SPPL2B, SPSB3, SPTSSA, SREBF1, SRI, SRM, SRP54, SRPK3, SRRM2, SRXN1, SSB, SSBP1, STAP2, STARD10, STARD5, STAT5A, STC2, STIL, STIP1, STK39, STOML2, STS, STX16, STX5, SUB1, SUCLA2, SUCLG2, SUGT1, SUSD3, SUV39H1, SYNE2, SYNE4, SYNGR2, SYNPO, SYTL3, SZT2, TACC3, TAF1C, TAGAP, TAGLN, TAMALIN, TANGO6, TARBP1, TARS1, TATDN3, TBC1D17, TBC1D3B, TBC1D7, TBCA, TBCE, TBX19, TBXAS1, TC2N, TCAF2, TCAIM, TCFL5, TCP1, TECPR1, TECR, TEKTIP1, TEP1, TEPSIN, TESK2, TET3, TFB1M, TFDP1, TFDP2, TFRC, TGDS, TGFB1I1, TGFB3, THAP8, THBS3, THUMPD3, TIMM10, TIMM13, TIMM17A, TIMM21, TIMM23, TIMM44, TIMM8B, TIPIN, TK1, TKT, TLCD1, TLCD3A, TLR7, TMA16, TMC6, TMCC3, TMED2, TMEM106C, TMEM120A, TMEM126A, TMEM131, TMEM131L, TMEM132A, TMEM135, TMEM14A, TMEM150A, TMEM154, TMEM163, TMEM164, TMEM168, TMEM175, TMEM234, TMEM260, TMEM273, TMEM45A, TMEM53, TMEM63B, TMEM70, TMEM8B, TMEM97, TMOD2, TMSB10, TNFAIP2, TNFAIP3, TNFRSF10D, TNFRSF14, TNFRSF17, TNFRSF18, TNFRSF1B, TNFRSF9, TNFSF4, TNFSF8, TNK2, TNRC6C, TOM1L2, TOMM40, TOMM5, TOX, TPCN1, TPD52, TPGS2, TPI1, TPK1, TPMT, TPP1, TPRKB, TPX2, TRAF1, TRAF4, TRAF5, TRANK1, TRAPPC14, TRIB3, TRIM66, TRIM9, TRIO, TRIP13, TRPV1, TSC2, TSC22D2, TSPAN2, TSPAN33, TSR1, TSSK3, TSSK4, TTC14, TTC17, TTC24, TTC28, TTK, TTLL3, TTN, TUB, TUBA1A, TUBA1B, TUBA1C, TUBA4A, TUBB3, TUBG1, TUBGCP6, TULP3, TXN, TXNDC17, TXNIP, TXNRD1, TYK2, TYMS, U2AF1L4, UAP1, UBA2, UBA7, UBALD1, UBE2C, UBE2J1, UBE2S, UBE2T, UBE2V2, UBN2, UBR4, UBXN8, UCHL1, UCHL3, UCHL5, UCP3, UFSP2, UHRF2, ULK1, UNC5CL, UNKL, UPRT, UQCRC1, UQCRFS1, USP20, USP35, USP49, UST, UTP11, UTP4, UVSSA, VAMP1, VAMP2, VAMP4, VANGL2, VDAC1, VDAC3, VEGFA, VGLL4, VKORC1, VLDLR, VMAC, VPS13A, VPS13C, VPS13D, VPS9D1, VRK1, VSIR, WDFY2, WDR12, WDR19, WDR27, WDR45, WDR48, WDR54, WDR5B, WDR81, WDR91, WDR97, WHAMM, WLS, WNT10A, XKRX, XPOT, XRCC5, XRCC6, XTBD1, YARS1, YEATS2, YEATS4, YJEFN3, YJU2B, YPEL2, YPEL3, YWHAE, YWHAG, ZBED5, ZBED6, ZBTB10, ZBTB18, ZBTB20, ZBTB40, ZBTB48, ZC3H12C, ZC3H12D, ZC3HAV1L, ZC4H2, ZDHHC14, ZDHHC21, ZEB2, ZER1, ZFHX2, ZFHX3, ZFP14, ZFP3, ZFP36L1, ZFP62, ZFTA, ZFTRAF1, ZFYVE26, ZFYVE9, ZGLP1, ZKSCAN8, ZMAT1, ZMAT3, ZMIZ2, ZMYM1, ZNF10, ZNF117, ZNF135, ZNF154, ZNF169, ZNF19, ZNF224, ZNF226, ZNF239, ZNF251, ZNF266, ZNF276, ZNF302, ZNF316, ZNF318, ZNF333, ZNF337, ZNF33B, ZNF345, ZNF354A, ZNF354B, ZNF358, ZNF362, ZNF395, ZNF397, ZNF441, ZNF442, ZNF445, ZNF461, ZNF469, ZNF511, ZNF513, ZNF514, ZNF517, ZNF529, ZNF540, ZNF547, ZNF550, ZNF554, ZNF577, ZNF580, ZNF581, ZNF594, ZNF605, ZNF623, ZNF629, ZNF641, ZNF652, ZNF653, ZNF654, ZNF707, ZNF711, ZNF740, ZNF763, ZNF771, ZNF780B, ZNF782, ZNF783, ZNF785, ZNF793, ZNF805, ZNF81, ZNF814, ZNF827, ZNF83, ZNF831, ZNF844, ZNF862, ZNFX1, ZNG1A, ZNG1B, ZSCAN30, ZSCAN5A, ZSCAN9, ZSWIM4, ZSWIM8, ZWILCH, ZWINT
